Gene lists read by software from the paper's tables and supplementary files (Rummagene). Names were converted to human gene symbols, whatever the organism studied; row order is not kept.

Genes (10): COL1A1, COL1A2, COL3A1, COL4A2, COL4A3, COL4A4, COL4A6, COL5A1, FN1, SERPINE1
Column: v1.xml-Table_2-Gene

Genes (17): CDH19, COL4A4, CXXC4, GATA4, GLI3, GPR50, HOXA3, HOXA4, LHX9, MEIS1, MLIP, PCDHAC1, QSOX1, TBX20, TCF21, TRIM55, TULP3
Column: v1.xml-Table_3-Gene

Paper: PMC13747424
